Paper: PMC10037501
Source: Rummagene, which extracts columns of genes from supplementary tables. Genes are given as human symbols even where the study used another organism, and not in the table's order.

Column: JCTH-11-747-s002.docx-0-Gene
Caption: mutation burden was 5.71 mutations/Mb. The NGS results can be found in details in **Supplementary Table 1**  Detailed molecular alterations of tissue NGS  Click here for additional data file
Genes (17): AXIN1, BRAF, CCND1, FGF19, FGF3, FGF4, FGFR3, KDR, KIT, KRAS, MET, MUTYH, PDGFRA, PTPN11, RHEB, SMO, TP53

Column: JCTH-11-747-s002.docx-0-Tier
Caption: mutation burden was 5.71 mutations/Mb. The NGS results can be found in details in **Supplementary Table 1**  Detailed molecular alterations of tissue NGS  Click here for additional data file
Genes (14): BRAF, CCND1, FGF19, FGF3, FGF4, FGFR3, KDR, KIT, KRAS, MET, PDGFRA, PTPN11, RHEB, SMO
